Source: Rummagene, which extracts columns of genes from supplementary tables. Genes are given as human symbols even where the study used another organism, and not in the table's order.

Genes (33): ADRA2A, HTR2A, COMT, LGR4, DRD1, CHI3L1, STX1A, HTR1A, NGFR, MSH2, RTN4R, DISC1, MTHFR, NTRK2, YWHAE, SYN2, GNAI1, SHMT2, BDNF, DRD3, SHMT1, HTR2C, ROCK2, SLC6A4, DHFR, IL4I1, NTRK1, PMS2, FKBP5, TH, YWHAZ, RTN4, TPH2
Column: NIHMS572627-supplement-Supplementary_Table_S3.xls-SE_genes_prediction-Unnamed_2
Caption: of 135 gene-SE associations, spanning 33 genes and 50 SEs (supplementary material, section 6, **Table S3**)

Genes (15): NME1, ITPA, BIRC2, POLR2A, ATM, NUCLEOLIN, MDM2, LYN, NUDT16, PTPN6, JAK2, CDKN2A, SHC1, BTRC, ATR
Column: NIHMS572627-supplement-Supplementary_Table_S4.xls-DDI-gene_predictions-Table_S4_Associations_between_genes_and_drug_interactions
Caption: enriched for co-occurrence in drug-specific pathways of severely interacting drugs (supplementary material, section 7, **Table S4**)

Genes (61): EGFR, ITGB3, KCNA5, LRP2, SLC12A1, SCN5A, MPO, KCNQ1, RYR2, POMC, ABCC8, ENPP1, ITGA2B, PTGS1, IL6, MAPK3, ABCC2, CACNA1H, ACE, FECH, PPARA, PLAT, HTR6, GRIN2B, CACNA1F, VDR, COMT, SCN1A, HTR2A, MTHFR, SLC12A3, HTR1A, AGTR1, TNF, CFTR, ABL1, PPARG, GABRA2, PTGS2, DRD3, HPRT1, PDE5A, KCNE2, F9, MAOA, JAK2, MMP9, KCNH2, FGFR1, ESR1, SLC6A4, FLT3, HTR2B, CA2, CACNA1A, BCR, CYSLTR2, HTR2C, RYR1, SERPINE1, INSR
Column: NIHMS572627-supplement-Supplementary_Table_S2.xls-drug_side_effect_prediction-Unnamed_2

Genes (626): ADRA2A, MLH3, HSPA1A, GALNT14, MTHFD1, CACNA1A, POMC, CDH1, EP300, MC3R, CHRM2, TOP2A, OLR1, ADORA2A, ESR2, LDLR, GSTP1, MSR1, KCNH6, ABCA4, HRAS, CTNNB1, CA12, HRH4, POU5F1, CCN6, CBR3, HLA-DQB1, RNF6, HFE, PTGS2, HNMT, OPCML, ABAT, PDGFRL, CYSLTR1, MTHFR, SLC2A4, CALM1, HTR7, SERPINE1, ADH1B, KLF6, OPRD1, IL1RN, SPG7, HNF4A, AURKA, NOTCH2, OGG1, PRDX4, GBA1, CFB, PLA2G4A, CCHCR1, KCNQ1, CD209, HTR2C, PLA2G2A, ARX, PTPRE, ADRA1A, PYY, ORAI1, ABCC8, GRIN2B, ABCC6, MTRR, PTEN, ACTN4, SH2B3, SNCB, HDAC2, RTN4R, PPARGC1B, ATIC, PON1, HTRA1, CLCN5, PLA2G7, KRAS, PPM1D, MYO5B, PDE4B, TNF, KLHDC8B, SCN5A, GABRA2, KCNE2, ITGB2, RUNX1, CYCS, CEBPA, MEF2A, MGAT4B, HTR6, FPR1, PAX3, LIG4, PPARD, CBR1, HTR3B, DISC1, PALB2, C1QC, JAK2, FCGR2C, COL2A1, UCP1, ABCB1, SMAD9, ACSL4, NFKB1, ATP2C1, LSM2, PSTPIP1, KALRN, PIK3CA, PRRC2A, ADRA1D, DRD3, LTA4H, PICALM, CASP10, WRAP53, BLMH, ITGAL, SULT1C4, TLR2, PTPRJ, MLLT10, PSORS1C2, TYMS, PHF11, SERPINI1, XDH, HNF1A, CYBA, CHST3, BRAF, LGALS2, BRIP1, TCF19, DNASE1, NR3C1, GATA3, MSH2, CACNA1B, CDCA3, RUSC1, CCND1, WWOX, GART, RCBTB1, GDF5, DRD5, RGS4, FKBP5, CAMLG, IRF5, FMR1, FCGR1A, ITPA, FASLG, ATP7A, AXIN2, CALU, PRCC, TBX21, PPP3R2, CCL11, TUBB, NR5A1, TAS2R16, FCGR3B, IMPA1, ARHGEF12, WFS1, SLC29A3, CACNB3, TP53, CHRNA3, ADRB1, LGR4, RANBP2, IL13, SLC14A2, KCNJ10, ADRA2B, CRHR2, CACNA1D, OPRK1, CHI3L1, NLRP7, TSG101, IDO1, IFNAR2, FOXP3, SP110, KCNH2, XRCC4, CCL2, DTNBP1, UBE2I, KLF11, ODC1, RAC2, KCNH7, ABCC1, TERT, CDA, SLC12A1, MS4A1, FOXL2, ADH1C, AKT1, SCGB3A2, KIF6, ASPN, CA2, SORL1, CMPK1, KDM1B, GCLC, CNTNAP2, HTR1A, SLC6A4, IFNL3, S100B, ABCC2, FOXO1, PAX7, KCNA1, BANK1, MET, RNF139, GPD2, PDE6G, HRH1, RYR1, CES1, CRHR1, NOS3, ERCC6, HTR2A, TNFRSF11A, CHRM3, MXI1, IFNAR1, NR1I2, PRKCH, STK11, PPP2R1B, CASP8, CARD14, ATM, LZTS1, NOD2, HPRT1, IMPA2, STX4, INPP1, KCNA5, COMT, BUB1B, DPP4, IL12B, CACNA1F, ADD1, ATP6V1A, MLH1, APBB2, SPECC1L, F13A1, CHRM5, ADRA1B, VHL, C1R, APC, LEP, WT1, CACNA2D3, BARD1, NEDD4L, ABCC4, APOE, F7, GRIK4, RRM1, PTGER2, RSPO1, CACNB2, HTR3A, HTR1D, HMMR, CACNA1S, METTL21A, CFH, BCL10, SLC22A1, GNAS, IRS1, MTTP, COL1A2, GRM3, GCGR, KCNIP1, CDK4, GHRL, APTX, CHRM1, LTC4S, EPHB2, EPO, ELN, KCNJ11, BDKRB1, ITGB3, CREB1, EHBP1, PTPRS, AKT2, DSP, CALCR, ENPP1, KIT, SLC18A2, TREX1, PTGS1, FRZB, EGF, DHFR, TUBB1, NPSR1, FDPS, SLC10A2, XRCC3, TIRAP, P2RY12, TAAR1, ATP4A, MUC7, FLG, PGR, CEL, VDR, UGT1A10, HDAC9, CDKAL1, SLIT1, IRS2, OPTN, JUN, ME2, DRD4, MECP2, TUBD1, FASTKD3, ENOSF1, NRP2, TNNC2, SPTBN1, PTGIS, BCL2, MAPT, NSD3, TUBE1, STAT4, F2, CACNA1C, AKR1C1, SLC30A8, PLA2G6, AGT, AR, MICB, USP5, DPYD, BMPR2, ING1, NR0B2, CISH, ARID5B, GCK, SOD2, PTPN1, HMGCR, COL1A1, PTGDR, DSCAM, SLITRK1, IRF1, TPH2, ITGAM, SCN1A, HTR1B, NOTCH3, PRKAB1, CAST, FLT3, SQSTM1, FLOT1, PDE5A, TGFBR2, FLCN, NUP214, PTPN4, TNFSF4, ANKK1, HSPA1L, C1QB, KIF21A, PRF1, PICK1, OPRM1, FCGR3A, NPPA, UCP3, NLGN3, RB1CC1, KIF1B, NME1, CD36, PKLR, KCNMA1, HMGA1, TOP1, CR2, ALOX5, UMOD, IFNGR1, PAXIP1, GRIA3, HLA-DQA1, SCN1B, RETN, FOLR1, KCNMB1, ZFHX3, GRK4, ERBB2, SMPD1, ITPKC, ADRB3, LRP8, CHIC2, SLC18A1, PLAU, PPIA, NPPB, MUTYH, SLC11A1, RNASEL, APOL1, GSK3B, PRKN, THPO, CACNB4, FCGR2B, SDC3, CACNA1G, BAIAP3, HMOX1, EN2, ADM, SIM1, MED12L, MMP1, NRAS, ESR1, CA4, BRCA2, AHR, GPC3, POLB, PDX1, PDCD1, FCGR2A, CACNA1I, GMPS, SLC6A2, NEUROD1, CHEK2, CHRM4, COMP, FGFR3, EPHX1, RAD51, BAG6, SCGB1A1, LPIN1, CALM3, CACNA1H, HSP90AA1, MAPK8IP1, ABCC3, CACNG2, MAOB, GGCX, IRF4, DRD1, F5, MAP3K8, TBP, ETV6, SLCO2B1, MSMB, HMCN1, VCP, IRAK3, IL6, AGTR1, GATA2, FGFR2, PMS2, CHD1, FKBP1A, MINPP1, C1S, ACADSB, CACNB1, A2M, NALCN, LRP5, MATN3, GGH, POLG, VCAM1, CFHR3, VKORC1, TNNT2, MC1R, CA9, RPL13, MAOA, LIPC, PSORS1C1, MPO, ACE, CALY, C2, TCF7L2, APOB, ADRA2C, LST1, CARTPT, PDLIM4, SLC19A1, AVP, NR3C2, SYN2, SULT1A2, PDE6H, HNF1B, FPGS, TUBG1, HTR2B, CYSLTR2, IGF2BP2, GJA1, MTNR1B, IFNG, AGRP, NDUFC2, CACNA2D1, NAT2, TNNC1, TGFB1, HLA-DRB1, GNB3, NPM1, CA1, APP, HTR1E, ABCG2, PHB1, TUBA1A, PSMA6, PDE4D, GCLM, AXIN1, FBLN5, TNFRSF1B, PTPN22, RAD54L, GLCCI1, MSH6, C1QA, TOP1MT, MAD1L1, SNCA, EDNRA, SLC12A3, ARVCF, ADRB2, LBR, CX3CR1, LPP, ALOX5AP, OPA1, SLC4A1, TOP2B, SLC6A3, RB1, MC4R, CAPN10, BCR, ECE1, SULT1A1, NCF4, PPARG, LTA, HTR1F, VEGFA, BDNF, DDRGK1, CFHR1, TNFRSF10B, DRD2, ADORA1, IL1B, TLR4, CDKN2A, CST3, NOS1AP, EGFR
Column: NIHMS572627-supplement-Supplementary_Dataset_S2.xls-drug_associated_genes-Unnamed_1
Caption: targets were downloaded from DrugBank (42). Drug sensitivity variants were retrieved from PharmGKB (41) (**data file S2**)

Genes (1396): ZAP70, PMS2, CUBN, HMGCS1, BUB3, PI4K2B, TFDP1, SYN2, COL1A2, FDPS, NR5A1, PGM1, HSPA4, GNG7, CYP1A1, CACNA1S, DNASE1, CASP10, PPARA, FASLG, GCK, PCLAF, ACTG1, RAD21, CYBA, KLF6, PRKAG3, CASP7, INSIG2, ITGB4, TERT, SNRPB, FOXA2, PAFAH1B1, SPTBN1, INSR, IL12B, HSPA8, PIK3C2A, PTGDR, TERF2IP, APOL1, TCF19, TOPBP1, ADA, ORAI1, BMPR1A, PPP3CB, SPG7, ACTA2, RNF111, PRNP, WWP1, CACNA1A, CD44, NME1, NOG, XRCC1, CCNB1, CX3CL1, PDE1B, MACF1, PLA2G4E, AIFM1, BRCA1, BRIP1, SPP1, GRIN2B, FOXL2, CALCR, MXI1, SAT2, AGT, TXN, MGAT4B, IFNAR1, RUNX1, PIP4K2A, PPA2, SHANK3, CFB, UGDH, C1QB, ADAM17, HCK, LPP, MAP3K10, PDGFRA, TRB, XIAP, DRD3, ADRA1D, TCF4, RCBTB1, POLR2A, FAF1, CDH2, HTR3A, FAS, ADCY10, CDKN1B, NDC80, STAT3, SULT1A1, TRIP6, MSR1, PLA2G4A, MUC2, CEPT1, PYY, SMARCC1, KNG1, NBN, PC, PRMT5, C2, CDK2, CBR1, NFATC2, WNT1, PXN, KCNE4, RPS19, HNF1B, BMP4, CDK7, BCL2L1, PLPP3, LRP5, SLC18A2, BIRC2, BAG6, SMARCE1, PSME2, UCP1, GNB3, BLVRB, SERPINI1, CYP1A2, LIG4, ATF1, ABL1, AHCYL2, KCNE2, RNF139, PLCB3, CASP3, GRIN3B, IFNGR1, NOS1, CAV1, CR2, TUBD1, ELK1, ITGB2, EHMT2, CAMK2G, CBL, GJA1, PICK1, UBQLN1, POU2F1, NUP214, MTHFD1, PDCD1, FGF19, IL1RN, FGF2, NPR1, MAPK14, PTN, MAD1L1, C1QBP, TBK1, SMARCA2, POU5F1, PLD3, MCM3, SRSF5, ABCC4, HMGB1, CA2, PGK1, SLC12A1, A2M, RAD51, STK39, IDO1, RAC2, RBBP4, FGFR3, INPP1, FEN1, BIRC5, ADRB2, CALR, YWHAG, TEP1, DPP4, REL, NTF3, SNTA1, CACNA1G, SH2B3, ADRB1, ABCC8, CA12, BMF, SGK1, NSMCE3, UBE2I, HLA-A, ARRB2, CUL3, CDK5, CSNK1A1, YWHAB, ERBB4, CDKN1A, NCF4, ARNT, GART, MAP3K14, CDC25B, F2R, SMAD2, CRH, KCNJ10, MDM2, NOS1AP, MLLT10, STAT6, INCENP, CSTF1, VCP, MAPK11, ITPKC, UGT1A10, P2RY12, PIK3R1, GALNT10, IL2RA, NSD3, HTR2B, VCAM1, IFNG, TOMM20, GNAQ, ITGAL, MAP2K1, PLCZ1, PTGES3, GNG3, MEF2C, SHC3, PPARGC1A, EIF4E, MAP3K1, SCN1B, NTRK3, LAMA5, UGT8, NFKBIA, LTA, SPHK1, COMT, PTPRS, CYP2B6, RUSC1, PRF1, MAP4K4, RACK1, PIK3CG, EDN1, JAK3, ALDH3A1, FGFR2, CRKL, E2F1, PRKACA, GNAI3, ERCC6, BPNT2, LMNA, LEP, CYP2A6, PPP1CC, AURKA, LSM2, AGTR1, CTNNB1, ELAVL1, FCGR3A, SERPINF2, RAD50, NRXN3, PRKACB, KLK3, RGS4, NCOA1, FOS, STAT1, YBX1, NUCLEOLIN, IL1RAP, BCL2, NPY, INPP5J, LEPR, MAP2K2, EZR, SMARCD1, GOT2, SLC12A3, AKR1C1, SVIL, OGG1, NCOR2, AOX1, NGFR, METTL21A, RNASEL, GGCX, ALDH3A2, PSMA5, RPL13, RPS6KA6, KCNMB1, PTPRJ, DRD5, ACTN1, GLB1, NDEL1, CACNA1I, RXRA, NLRP7, RPS6KA2, MYO5B, MAT1A, EPHA2, PPP2CB, FKBP1A, SOD2, IL6R, MPO, VAMP8, CCND1, HSPA1B, CCR5, PDGFRB, STAT5B, CACNA2D3, IKBKB, PDE6G, MAPK13, DHFR, TP53, HMGB2, HNRNPF, IRS4, IRS1, SMURF1, PAX3, PLA2G4C, SMAD4, EHF, SRF, TGFBR2, MTRR, SKP2, GNB1, SNAP23, PDGFB, ITPA, DSCAM, DAB1, CSF1R, CHRM5, MAT2B, ADRA2A, HIRA, FLT3, SLC6A3, EGFR, AKT2, CHUK, BST1, PPIA, KRAS, CTTN, AKAP9, IRAK3, SP1, MAP2K6, CA1, FOXM1, WT1, GRIN1, HSPA1L, LRP1, CIDEA, AXIN2, RAD54L, NNMT, PTPN11, CRHR2, NOD2, C1QC, MUTYH, BDNF, CTBP1, LTC4S, PAX7, IRF1, CYP3A7, PML, SPTAN1, HMGCR, KCNIP2, KNL1, PAXIP1, TRADD, TAL1, ACTA1, TLN1, PRH1, CASP9, UBE2D3, MAD2L1, KDR, TACC3, SYK, APOA1, PAK2, CFTR, AGPAT1, CDCA3, DDRGK1, GZMB, RPA1, SLC2A4, PLCE1, EED, GAB2, TGFB2, ATM, NOS3, OPRM1, HUS1, AGK, ITGA2B, BRAF, HTR1A, ADCY6, DEDD, CUL1, MICB, C1QA, UCP3, TH, MMP9, TCF7L2, IL1B, BUB1B, RBBP8, PICALM, JUP, ING1, YY1, IMPA1, GNA15, TOLLIP, PDE3A, ALB, SORL1, ARID5B, ETS1, SREBF1, TLE1, BANK1, NUP153, HDAC2, SHMT2, HDAC4, PFN2, NEDD8, TNIK, GRIK4, PCNA, KIT, F10, CD14, APPBP2, AGXT2, FECH, MUC7, TUBA1A, IL1R2, CPT1A, MSH2, CYP2J2, NR4A1, PRKCG, PRKAA2, KCNH2, ATF4, PTK2B, PAK1, SLC6A4, BRCA2, SF3A2, CACNA1F, NEUROD1, SKIL, FCGR1A, SNRPB2, SUMO4, CBX5, UGT2B28, RPS6, PTGS1, MTHFR, GGH, IRS2, GNG2, ATIC, DCK, YWHAQ, PLA2G1B, EPOR, VASP, B2M, ABAT, ADH1B, BMP2, HNF4A, DRD1, ADRA1A, MSH6, PLCB1, CYSLTR1, ACTB, RYR1, KALRN, RPA2, TOP1MT, CAST, PPA1, CACNB1, TBXA2R, FCGR3B, BCL10, DVL1, HRAS, IKBKG, CACNB2, NCOR1, OTC, RIPK2, HTR7, ASAH2, PRKX, SH3GL2, CCL2, CDK5RAP3, MET, PTPN22, ITGAM, FCGR2C, CYCS, CHRM3, ADORA2B, TAF1, FCGR2A, IL6, STUB1, MEF2A, KLF11, LGALS2, ARHGEF2, ADRA2B, CST3, TNF, CTNNA1, POLG, VDR, RPS6KA3, HK1, CD4, JAK1, CTSD, CDKAL1, PLCB4, PTGER2, RPS6KB1, NEDD4L, U2AF2, TYMP, TJP1, PRXL2B, ITGB1, MAGI3, PSME1, EP300, ATP6V1A, IQGAP1, RRM1, MMP7, ADCY9, FOXP3, GPAM, GSTP1, PTPRE, ERBB2, ITPR2, CAMLG, C1R, JUN, CLU, GNAO1, MAPK12, DVL2, ERBB3, GATA3, RRM2B, CYFIP2, EGF, CACNA1B, RRAS, EPHX1, CYSLTR2, ABCC6, ADRA2C, PDE3B, HRH1, GYS1, NPPB, CASK, CA9, JAK2, EIF2AK2, VCL, AGRP, EGR1, NT5C, APBB2, ITPR3, PIK3R5, AMT, RTN4, FRZB, MLH1, CDIPT, KAT2B, PTPRM, TOP2B, MAPK9, PGR, MAPKAP1, EVPL, IGSF5, KPNA1, SDC4, CBR3, PRCC, TGFB1, PPP3CC, FGFR1, CALML3, ROCK2, PROC, IL6ST, VPS28, SULT1A2, PIK3R3, PPM1D, GNAI2, ADORA2A, ATF6, IL10RB, CCL11, SMARCB1, PALB2, FYB1, GHR, STX4, PTPN1, CHRM4, SIRT7, PIAS2, XRCC6, ROCK1, SIN3A, ITGAV, CDA, PDE6H, APP, ARVCF, TUBB, CUX1, HTR1B, NEDD4, NTRK2, DNMT1, VKORC1, TSG101, PRKAG2, PRKCQ, XDH, SMAD7, IMPA2, MVK, BMP7, CHEK2, ZFHX3, CHRD, SLC9A1, BMP6, POLA2, OPTN, CFH, GCGR, JAM3, ALDH7A1, HNRNPA1, GATA1, PLD1, ADM, MMP1, SNCA, GGT6, ACE2, FGA, PLAU, NF1, FGG, ADCY5, CREB3, KDM1B, ATR, GABARAP, BCAR1, MED12L, CACNA1H, CACNA1D, NFATC3, PDLIM4, F5, ACACA, HNF1A, HPD, PPARD, ABCA4, S1PR1, IL13RA1, CLCN5, EDNRA, RAF1, CDK4, DLD, GGT5, HTR1D, RPS6KA1, BSG, GPX6, HSPA1A, IRAK1, NFE2L2, RASD1, INPP5D, BCR, APTX, LRP6, TREX1, CSNK2A1, ETV6, IRF9, ICOS, HRH4, BAIAP3, PRKCE, MAX, RNF6, THBS1, CYLD, PRKN, KIF21A, PIP5K1A, ESR1, VAV1, PTGS2, HTRA1, BTRC, PLD2, FHL2, MAOA, SLC2A2, ACADSB, LRSAM1, PRKCZ, CEBPA, ARHGEF7, ZMIZ2, HMOX2, CDKN2A, TRIO, RBBP7, LST1, ALOX5, GIPC1, GALNT14, LCK, PRKAB1, BLMH, IGF1, SDC2, SOCS1, GPAT4, DLG1, LBP, MAP3K8, CHIC2, SOS1, SET, PARP1, PTGFR, PRKCA, G6PC1, MC4R, PDK2, MAPK8IP1, GLYCTK, SMARCC2, GNG8, DPYS, GNB2, S100B, DGKA, MRAS, PRDX4, ABCC3, PMVK, TNNC2, VHL, GABRA2, MAPK8, PHF11, ATP4A, GOLGA2, APOB, STAT5A, NFKB2, MAP3K3, TUBB2A, HNRNPUL1, PTPN6, SHMT1, GATA2, TPM3, ACSL4, TGFBR1, AURKB, AGTR2, FN1, ANK2, DDX20, GLCCI1, AK2, PRKG1, ARG2, PLCD3, ITGA3, TNFRSF1B, PPARG, FADD, ITPR1, FANCA, CEBPB, LPIN3, ALDOA, RAB5A, FAN1, HLA-DRB1, AP2A1, PIK3CD, CENPC, HTR2C, TLR4, PIAS1, PLA2G2A, PDE11A, XRCC5, PRKD1, SERPINE1, PLTP, F13A1, DRD4, C3, NHERF1, HDAC3, FBXW11, PPP2CA, POU3F2, ABCG2, BLM, FANCG, LBR, CA4, MVD, CSK, RAC1, CES1, NFATC1, SCN5A, ITGA4, TRAF6, GSN, HTR1E, AGPAT2, PI4KA, ATF2, RRM2, SYVN1, ITGA2, LIPC, DSP, DKC1, BAX, PSMC3, TNNT2, SRSF3, CDK1, ADD1, NRAS, TYMS, DLL1, ADRB3, AKT1, PTEN, LDLR, CTNNA3, POMC, ATN1, CHRM1, EIF3A, ATP2C1, FOLR1, PDE5A, MYH8, HCST, PIK3CA, RANBP9, LRP2, POLD3, INPPL1, GNA13, GNAI1, IL1R1, PAK4, DPYD, TERF1, MTR, NSUN2, CNTN2, BLVRA, HMOX1, AGPAT4, XRCC4, CD3E, NFKBIB, TOP1, F2, ITGB3, INS, LRPAP1, TFAP2A, F2RL2, CDC25C, UBE2L3, FGR, H2AX, PRKCB, LY96, SMURF2, ATP7A, PTPN4, BID, NCBP1, DLAT, TOP2A, F7, HDAC5, HGF, PPP1CA, CHRM2, PLD4, NALCN, EHBP1, GOT1, RPL23A, DRD2, HSPB1, SELENOI, MAP3K7, JMJD7-PLA2G4B, GRK2, SOCS6, PCK1, CMPK1, C1S, CACNB3, LAT, TAF9, RB1CC1, SMC1A, AR, TAB2, ZNRF3, PSORS1C2, IFNL3, OPA1, PIM1, RAPGEF1, CLTC, CREBBP, DISC1, PLCB2, SORBS1, HLA-DQB1, CALY, NFKB1, RETN, FASTKD3, CACNB4, ADORA1, TF, GHRL, PSMA6, SNCB, APEX1, SIN3B, PIP5K1C, LTA4H, PLCG2, ADRA1B, APC, DLG4, RELA, KCNQ1, ACE, PKM, CFHR3, NRP2, ABCB1, GSS, PRPF8, CD36, BDKRB1, ESR2, PIK3C3, PLK1, TIAM1, NCK1, MAPK3, FCGR2B, RASA1, SPECC1L, CCL5, RB1, MAPK1, MOGAT3, RRAS2, ADCY7, RSPO1, TIRAP, PNP, YWHAE, AGMAT, DIAPH1, ADCY3, FOXO1, RTN4R, H4C9, BDKRB2, SQSTM1, CHD1, CDC20, PPM1A, SDC3, PSTPIP1, BMPR1B, MAPT, SMAD1, GRIP1, GNG5, HTR2A, TNFRSF10B, HSPA5, DAXX, MTNR1B, FKBP5, FOXO4, TRPC6, PRKDC, DVL3, CYP4A11, NAT2, CASP8, NTRK1, UPB1, BAD, MAP4K1, MPL, MED1, ARHGEF6, HDAC9, RHOA, TRA, FSHR, MTTP, PLCG1, CALU, STK11, SUMO2, ARG1, WWOX, CFL1, MAP3K5, BACH1, RYR2, AHR, PGAM2, CARD11, ADSS2, CACNA1C, WFS1, COPS5, PRRC2A, CACNA2D1, WRAP53, APOE, CRK, HSP90AA1, CYP3A43, AOC2, GNAS, CR1, PDE4D, CCHCR1, SLC4A1, MAD2L2, POLB, IGF2BP2, GNG12, CFLAR, PDX1, KIF1B, GNA14, FES, BUB1, KIF23, MECP2, LRP8, SP110, TUBGCP4, GRIA3, USP19, CLIP1, TUBA4A, LPIN2, GSK3B, HK2, DNM1, NOS2, HFE, GNG4, NPY1R, CSNK2B, HTR6, GNGT1, NR1I2, PKLR, CISH, MTOR, YWHAZ, CLSPN, COMP, OPRK1, USP5, PLAT, NCOA2, ADGRB1, CASP6, NR1H2, NR3C1, TNNC1, ABCC2, FPR1, LTBP2, F9, SIRT1, MBP, RASGRF1, RANBP2, KIF6, USP7, UCN, CDC27, BCL6, MITF, SLC6A2, FLOT1, KCNJ11, NR0B2, SCN1A, ANK3, HLA-DQA1, THPO, TUBG1, PLA2G6, PSMA1, SNAP25, UBE2N, LPA, MAGI1, AGPAT3, STAT4, NOTCH1, UBE3A, KCNIP1, COL1A1, KCNA5, CNGB1, MYC, SDC1, TPH2, MLH3, IFNAR2, PPP2R1A, MATN4, FLT1, IGF1R, AXIN1, ABCC1, ZBED8, TRAF2, ERCC2, SPI1, CUL2, FBLN5, PIAS4, FOXO3, LYN, EPO, OPCML, PPP3CA, PSMB3, BHMT, TAB1, CDH1, ENO1, KCNA1, CALM2, TBX21, GSK3A, YWHAH, GNG10, HAX1, PON1, PLG, LCOR, HIF1A, BIRC3, CALM3, COL2A1, LDHA, IRF4, CBS, HPRT1, GNAL, IL13, LPIN1, TRAF3, CDC42, DDC, ALOX5AP, TBP, ECSIT, NUDT16, GAL3ST1, KCNMA1, MAOB, FYN, VEGFA, PRKACG, SUMO1, TP73, IL4I1, CHST3, RIPK1, GNA12, OLR1, CHEK1, RXRB, TNFSF11, SIM1, TLR2, PDGFC, GNA11, PIAS3, CFHR1, PTK2, PIK3CB, HDAC1, BMPR2, IL2, NPPA, CREB1, CLTA, DKK2, CYP4A22, PRKCD, SKI, PRKCH, PDPK1, PSEN1, CCNE1, CARD14, MAPK6, EWSR1, EPS15, PLAUR, SRC, NGF, TNFRSF11A, FLNA, STX1A, EPHB2, TGFB3, MAP2K4, CNTNAP2, AKAP13, TNFRSF1A, PRKAR1A, HTT, PDE4B, CD209, PIP5K1B, HMMR, SHC1, SMAD3, AKT3, E2F4, MAPKAPK2, GPAT2, CALM1, TFRC, CASP1, SMARCA4, XPO1, SEC24B, TUBB1, EIF2AK3, DCTD, HMGA1, ARRB1, EDNRB, HIF3A, DAB2, RBX1, BCO1, SMPD1, SMAD5, MAPK10, NR3C2, CAPN1, BARD1, NPM1, CNDP2, CCR3, SCGB1A1, PPARGC1B, SMN1, KCNH7, PPP3R2, CRHR1, XRCC3, DTNBP1, ABI1, GRM3, KPNB1, MYD88, GRB2, TFPI, CP, CHRNA3
Column: NIHMS572627-supplement-Supplementary_Dataset_S1.xls-Pathways-Unnamed_1
Caption: with at least one known drug target, pharmacogene, and disease-associated gene (Methods, sections 1–4, **supplementary material, data file S1**)

Genes (1338): SHMT2, SLC6A3, RASD1, TYMS, GLYCTK, ARHGEF2, EDNRB, CCR3, IL10RB, CD3E, INSR, CEBPB, WNT1, AURKB, CASP7, CBS, NPR1, PRKG1, SMAD4, SMURF2, FCGR2B, CYP1A2, CAMK2G, HNF4A, ARRB2, PDE3B, HLA-DQA1, RHOA, USP7, CHRD, MC1R, IQGAP1, TH, AP2A1, ADRB2, YWHAQ, RPS6KB1, ITGA4, SLIT1, HNF1B, DSP, GLCCI1, PRKAA2, TAS2R16, CTNNA3, MAPK10, GNA14, PTPRM, PLA2G4A, GNG2, SERPINF2, FGF19, UBE3A, MYH8, PI4KA, DDC, HMGB2, KLK3, ECE1, PIM1, SMARCC1, JUN, ADCY10, EN2, NDEL1, HUS1, POMC, LCK, DLD, DPYS, SVIL, POLD3, PDPK1, ITGB4, PSTPIP1, CCND1, PRF1, RBBP4, DPYD, SNAP23, DDX20, IRF1, UBE2D3, ATR, LTA4H, PLA2G2A, TOLLIP, NOTCH1, ACTN4, SKI, GBA1, KCNMB1, DSCAM, MRAS, INS, RASGRF1, LDHA, HMGB1, PRKAG2, PPP3CC, STX1A, PLA2G4E, SQSTM1, LPIN1, MAP2K1, CREBBP, ADSS2, PPM1D, PPARA, TACC3, CDC25B, ARG1, AGPAT2, MLH1, HMGCS1, GNGT1, VCL, HSPA1L, PRKCA, RAPGEF1, NOTCH3, KAT2B, TEP1, LEPR, MAT1A, MLH3, P2RY12, SDC3, MAP3K5, RAB5A, SLCO2B1, RASA1, RELA, RACK1, SHC1, IRF5, PSMA1, RPS19, ABCC8, ATIC, HLA-DQB1, JMJD7-PLA2G4B, ARRB1, FOXM1, BARD1, PDE4D, PPP2CA, ACTN1, BMP7, NFKBIA, YY1, FN1, GYS1, FOXO3, CASP9, MSH2, MMP9, MTRR, PPA2, GIPC1, GNA15, TAB1, TCF4, LRPAP1, SLC2A2, ENO1, RBBP7, HSPA5, HK1, SHC3, UCP3, SGK1, AR, PICALM, NRAS, MINPP1, POLA2, MAPK11, ESR2, GRIN1, GHR, MAP3K1, SLC30A8, KIF23, SP110, E2F4, FOLR1, CYP1A1, PCLAF, IRF9, HMMR, ATM, TCF19, NOTCH2, FGA, UMOD, PLCB3, PRMT5, BCL2, ABCB1, NCOR2, IRAK3, CDC25C, NCOA1, PRKACA, ITGA3, PLD1, THPO, NOS2, COL1A2, PLCB2, NAT2, AGTR1, AXIN1, BUB1B, FDPS, GNAI1, RAD54L, PTGIS, FGF2, UPB1, CBX5, PIK3C2A, MATN4, EGFR, KCNIP1, XPO1, PRKACB, FAS, GNG8, E2F1, RTN4, BRCA2, ODC1, UGT2B28, DRD3, HTR1A, HDAC9, CCL11, FLT3, PIK3CD, DRD4, HMOX1, PTK2B, BMPR1A, C1R, ITGB1, ERBB2, MTTP, PRKACG, CDH2, CHUK, PTK2, MUC7, AKAP9, AGT, HK2, AOX1, DCK, CLU, H4C9, CX3CL1, TRPC6, WFS1, PALB2, IL1RAP, F5, HTT, CCN6, ERCC2, WT1, STK11, IL1R2, OPA1, VCAM1, CDKAL1, GRIK4, KIF6, WWP1, F2R, LBR, SIRT7, PFN2, PGAM2, MYD88, H2AX, CDK5RAP3, MAPT, GPAT2, PHF11, GAB2, CRHR1, KLHDC8B, SNRPB2, ITGB2, NLGN3, AGPAT3, CRKL, ABCC1, TIRAP, SLC19A1, STAT5A, CCL2, PIK3R5, STK39, LPA, TOP2B, ITGA2B, SCGB3A2, CUBN, CCHCR1, AOC2, SIN3B, INSIG2, PPARG, RNF139, DTNBP1, DLL1, GZMB, PIK3CG, BIRC3, UGT8, CASP8, FANCG, NTRK2, LTBP2, SHMT1, ABCG2, MAPK3, TFRC, PTGDR, OPTN, HDAC5, CDC27, NPY, FSHR, GGH, CUL1, TNFRSF1A, PSMC3, CASP6, RAF1, PLAU, CYLD, PRCC, CSNK1A1, NR0B2, KRAS, PAK4, CYP2J2, MAD2L2, WWOX, C1QBP, LST1, INPP5J, POU5F1, GHRL, HRAS, EPHX1, ITGA2, CDKN2A, MAPKAP1, NFKBIB, PPP2CB, MEF2A, FAN1, BDKRB1, SULT1C4, BLVRA, FOXA2, PICK1, PTPN6, EVPL, SMC1A, PPP1R3A, ATF4, SH3GL2, BLMH, AURKA, RTN4R, SOCS1, BUB1, GNAS, PSORS1C2, GNA11, HAX1, PAK2, IGSF5, BIRC5, NALCN, IFNG, IKBKG, UBE2L3, PSMA5, KDM1B, BDNF, TBK1, GRK2, RSPO1, DRD5, TPM3, TXN, TNNI2, LPIN2, U2AF2, GRIN2B, FLT1, COMT, SPP1, BCAR1, GOT1, TAF9, CUL3, PSMB3, MAD2L1, ERBB3, ACE, CEBPA, FASTKD3, RANBP9, BMP2, NFE2L2, XRCC3, CDKN1A, RRM2, RIPK1, NSMCE3, CYP2A6, CARTPT, TFPI, SKIL, UGT1A10, RBBP8, MC4R, MTNR1B, MVD, RPL23A, KPNA1, NRXN3, GDF5, TBXA2R, POLR2A, EP300, PRKCG, APEX1, CR2, AKT1, PTPN11, LPP, NCOA2, MAPK14, VDR, CACNA1C, PDX1, RASGRF2, CSK, BHMT, DLG1, HLA-DRB1, HDAC1, TERT, TUBA1A, PNP, EIF3A, TP73, SRF, CTSD, IL6R, CACNB3, NLRP7, SLC10A2, SRC, CEPT1, UBE2I, MAP3K7, PMS2, GATA3, FRZB, GCLM, CNGB1, NEDD8, TLN1, ROCK1, TF, MUTYH, TOMM20, EHMT2, C1QA, PXN, LTA, TNNT2, MITF, LIPC, LRP2, RNASEL, ARVCF, HSPA8, B2M, DAXX, RRM2B, CSTF1, SLC2A4, PDCD1, RNF6, FST, SIN3A, FLCN, SYN2, DVL1, RAD21, VPS28, NSD3, SH2B3, PGK1, TGFB3, IL13, ADD1, CASK, CES1, TNFSF4, EPO, PDK2, PDE4B, VAMP8, NPSR1, GRM3, PRH1, EIF2AK2, CCL5, HIF1A, SMARCB1, CCNB1, CYP4A11, PRKCZ, TJP1, NTRK1, PTGFR, KCNJ10, IRS1, GCGR, CFLAR, LRP8, IGF1, SUMO1, TRIO, PAXIP1, APOE, ZMIZ2, ICOS, MVK, AKAP13, CTBP1, PCNA, DNM1, BID, CREB3, MMP1, HSPA4, ADCY3, EPHB2, DIAPH1, SLC9A1, ITGAM, NF1, ANK3, ESR1, SIRT1, TBP, ETS1, PLK1, PTGS2, XRCC1, LPIN3, AGPAT4, SCGB1A1, RRAS2, SERPINE1, POLB, MAP2K4, PAX3, ZAP70, RANBP2, ITPR1, CACNA1F, NOS1, YWHAB, HDAC4, GNG3, TLE1, CST3, ABCC6, AIFM1, SLC11A1, LRP1, DVL3, GSK3B, ALB, CDA, ABI1, FMR1, LEP, PTN, NEDD4, MCM3, TNFRSF1B, MUC2, ACE2, GGT5, PPARGC1B, PLAUR, FOXO1, TLR4, CUX1, ALOX5AP, ABCC4, MED1, APBB2, PPARGC1A, TGFBR1, CD4, PRRC2A, SORL1, SUMO4, FKBP5, JAK2, PLA2G4C, AKT2, FOXO4, LAMA5, ELK1, GPX6, SNCA, IL6, NR5A1, CRK, CCNE1, FGFR3, ADGRB1, XRCC5, CYFIP2, IL2RA, PTPRC, MPO, ERCC6, FGFR1, CYP3A43, RB1CC1, CLCN5, EPOR, SIM1, ALDOA, PRKN, ENPP1, CAPN1, MAP4K1, CLSPN, ASPN, MTHFR, POU3F2, GPAM, NR3C2, BRAF, EZR, MED12L, PIK3CB, TRAF6, SCN1B, SMARCE1, SMAD2, SNRPB, GPAT4, GRIP1, EIF4E, APP, SEC24B, GAL3ST1, EHF, HIRA, IDO1, YWHAZ, FOXP3, TAF1, SOS1, PPIA, KLF11, FASLG, EGR1, LAT, NFATC1, SREBF1, RAD51, PON1, IGF2BP2, PRKCB, IL12B, TUBGCP4, ADM, TAL1, ADORA2A, BMF, TERF1, CALR, GATA2, ELAVL1, ALDH3A1, ROCK2, BIRC2, FANCA, EHBP1, CAPN10, RETN, ABCA4, HPD, PSME1, CARD14, PSMA6, VHL, EWSR1, ACTA1, ABL1, IRAK1, ITPA, SRSF3, ABCC3, CASP3, PLA2G6, CSNK2B, SMAD7, IFNGR1, RRAS, F10, MOGAT3, CREB1, FES, ADCY9, PTGER2, PRKAG3, BANK1, NTF3, MBP, KCNE4, TGFB1, GNB2, NBN, FPGS, KLF6, NCOR1, PGR, ZFHX3, CYBA, CALM1, HTR7, MAP2K6, NPM1, GALNT10, SDC2, PSEN1, NCK1, RIPK2, PRKAR1A, BACH1, HDAC2, CFL1, GNAL, INCENP, HIF3A, KNG1, AVP, ARNT, OTC, ACTG1, CALM3, PLPP3, TPH2, NFKB2, DHFR, PTPRJ, HTR2C, LGR4, ARX, CTNNA1, SUMO2, CDK2, PDGFC, TUBG1, KALRN, BLM, CACNA1B, NGF, ITPR2, YWHAH, NFATC3, CFB, LCOR, PPA1, DLAT, NNMT, CP, CD36, RAD50, MAP4K4, CRHR2, KIF1B, REL, ITPKC, NUDT16, INPPL1, BRCA1, PRKCQ, LIG4, GCLC, NOS3, UCP1, RPS6KA1, SHANK3, RPS6KA6, AGMAT, C2, GNG12, RAC1, KNL1, STAT5B, IFNL3, SPTBN1, RPA2, EDN1, SYVN1, IKBKB, KCNQ1, CPT1A, SYK, S1PR1, ADA, KIT, RBX1, CDIPT, RB1, GNAI3, DAB1, LMNA, PDGFRB, CFHR1, KCNIP2, PLD2, CDC42, NFATC2, PAFAH1B1, BMPR1B, CACNA1A, WRAP53, MSH6, CDK4, CHRM3, KPNB1, HNRNPA1, CBR3, TAB2, ZNRF3, ING1, MEF2C, PRDX4, DCTD, RPA1, FGR, CTNNB1, ADRB3, APOL1, SPG7, TIAM1, SLITRK1, MICB, FADD, MAD1L1, PYY, PIK3R1, DKC1, FOXL2, CDK1, XRCC6, USP19, ADORA2B, PLA2G7, APOB, GNB3, GSTP1, CX3CR1, EPHA2, NOG, LRP6, COL1A1, UCN, NR1H2, TRAF3, TNFSF11, DRD2, STX4, NOD2, C3, LRP5, F7, TRIP6, DEDD, DNASE1, YBX1, BTRC, GSN, BCL2L1, PDGFB, MAP3K14, GMPS, CFHR3, GNA12, AGK, BLVRB, F2RL2, MAPK6, CD44, NUP153, RPS6, DLG4, PAX7, NEUROD1, PRKCH, MYC, ARHGEF7, VCP, ADRB1, PPP2R1A, IRS2, NEDD4L, YWHAE, STUB1, MTR, GGCX, BST1, VAV1, CISH, IL1R1, MAPK1, TERF2IP, GRB2, BSG, CUL2, VASP, G6PC1, STAT6, THBS1, APC, MAGI3, ACTB, RUSC1, CYP4A22, ASAH2, ADCY8, AGRP, MET, ADCY5, PAK1, NME1, METTL21A, IGF1R, ARG2, SLC4A1, PRXL2B, HMOX2, CNDP2, FLOT1, ABCC2, CHIC2, CLIP1, PRKD1, CACNA1D, PDE3A, SKP2, MAGI1, AK2, PIAS4, PRKCD, F9, AMT, IL1B, NUP214, PTGES3, MAPK8, LCLAT1, NSUN2, PIK3CA, GGT6, PPP3CA, APTX, ME2, CFTR, SMAD9, AGXT2, GLB1, SNCB, MDM2, CASP10, MXI1, EPS15, PIK3R3, PARP1, TNFRSF10B, SCN1A, ITGAV, PROC, SPECC1L, STAT4, PDLIM4, CRH, CYP3A7, BMPR2, HTR2A, BCL10, PDE1B, CD14, IL4I1, PPP3CB, GOT2, CIDEA, GABRA2, TSG101, MSMB, BAD, PRDX2, SORBS1, GNAI2, NR4A1, ABAT, ERBB4, GNG10, CBR1, MAPK13, AXIN2, POLG, CNTNAP2, NPY1R, GNG5, SMN1, GNG4, FBXW11, RUNX1, CBL, HSPB1, PKM, ATP7A, ACTA2, BDKRB2, SPI1, RAC2, SAT2, NDC80, ACACA, CHST3, GCK, NUCLEOLIN, CSNK2A1, FCGR3A, FEN1, CALM2, RNF111, SPHK1, USP5, MTHFD1, ADCY6, TBX21, HDAC3, SLC6A4, PC, SLC14A2, ATF2, PPP2R1B, KCNMA1, PI4K2B, LZTS1, IRF4, ARHGEF6, NCF4, PDE11A, NGFR, TRA, BCR, INPP5D, PPM1A, ATN1, PLG, SMAD3, CYCS, FYN, RCBTB1, CDK5, BAX, ETV6, PIAS1, MMP7, MSR1, CALCR, MAP3K8, APOA1, DDRGK1, TOPBP1, PLAT, CHEK2, LDLR, XRCC4, BCO1, DAB2, ADAM17, SNTA1, HMCN1, GNAO1, RGS4, AGPAT1, ECSIT, PIAS2, PTPN22, BCL6, PRNP, SLC22A1, TCF7L2, ARHGEF12, PLCB1, SDC4, BUB3, PPP1CC, AKT3, ADH1C, ALDH7A1, OGG1, CHEK1, PPARD, JAK3, TFAP2A, FLG, PSME2, OPCML, FGFR2, NHERF1, HMGCR, POU2F1, CACNA1S, PSORS1C1, SP1, GNB1, TRAF2, HSPA1B, ADCY7, GPC3, PRPF8, FGG, SMAD1, PPP1CA, F2, EDNRA, PRKDC, KCNA5, FYB1, KCNH2, UBE2N, PCK1, PHB1, DVL2, HFE, TREX1, EED, CLTA, HMGA1, PIP5K1B, KCNE2, COL2A1, MGAT4B, PKLR, SMURF1, CDC20, RYR2, CD209, MAT2B, HCK, LRSAM1, ITGB3, PLD3, MAOA, ARID5B, PTEN, HNF1A, HTR3B, IL1RN, KIF21A, PMVK, TRB, HTRA1, KCNJ11, RXRA, MLLT10, ALDH3A2, DRD1, SMARCA4, CENPC, CFH, CYP2B6, UGDH, PLCZ1, PIAS3, MATN3, CR1, RPL13, LSM2, PLTP, HNRNPF, SRSF5, RPS6KA2, LGALS2, GNAQ, NRP2, PIP5K1A, MAPK9, GATA1, TNF, DISC1, ANK2, LYN, CAV1, CACNA1G, IL6ST, JUP, RXRB, HLA-A, CCR5, LBP, NPPA, CNTN2, VEGFA, ENOSF1, XIAP, STAT3, ANKK1, MTOR, FBLN5, GNA13, SERPINI1, APPBP2, SNAP25, NR3C1, ATF1, NCBP1, CTTN, BPNT2, NFKB1, TYMP, CEL, SLC29A3, TLR2, MYO5B, MAP3K3, UBQLN1, HNRNPUL1, OLR1, GUCY1B1, FAF1, MAX, ALOX5, GRK4, MAPK12, JAK1, ATF6, HSP90AA1, TFDP1, SULT1A2, NT5C, EGF, LTC4S, DGKA, PPP1CB, CALML3, TNFRSF11A, COPS5, CALML6, AGTR2, MAP2K2, PLCG1, RPS6KA3, FECH, F13A1, SOCS6, CALU, DKK2, FOS, PDGFRL, ORAI1, CHI3L1, BMP4, CDCA3, RRM1, MACF1, SMARCA2, LY96, GSS, NOS1AP, A2M, CACNG2, TGFB2, DNMT1, PTPN1, STAT1, PIK3C3, HCST, PRKCE, GALNT14, IL2, PRKX, TP53, PLCG2, MECP2, GOLGA2, SOD2, TGFBR2, BRIP1, GPD2, CDKN1B, HSPA1A, MAP3K10, HNMT, HPRT1, PLA2G1B, AHCYL2, MPL, BAG6, SELENOI, CDH1, SF3A2, MAPK8IP1, BAIAP3, MC3R, ZBED8, ADH1B, CASP1, CSF1R, BMP6
Column: NIHMS572627-supplement-Supplementary_Dataset_S1.xls-Pathways-Unnamed_2
Caption: with at least one known drug target, pharmacogene, and disease-associated gene (Methods, sections 1–4, **supplementary material, data file S1**)

Paper: PMC4029855
